Gene lists read by software from the paper's tables and supplementary files (Rummagene). Names were converted to human gene symbols, whatever the organism studied; row order is not kept.

Genes (165): TDP1 DENND4C MTUS1 SF3B1 RNF34 TRIM16 SCN1A PCDHAC2 TMEM94 ABT1 TRPM2 ZKSCAN1 WDFY4 PI4KA CERCAM ZFP28 MUC19 RRM2 BLK LTK DPP6 ULK1 GATA3 RNF169 GSX2 GRM3 COL18A1 GPLD1 NT5C1B ZC3HAV1L DNAH17 EPAS1 VPS13A TFAP4 ASPM COL5A3 TRERF1 MCTP2 HSD11B2 DMAC2L DUSP1 ATG4B CRLF3 NOBOX ATP4B TP53BP1 DNMT3B CYP4Z1 NIN SLC60A1 CNGB1 SPRED3 SCN9A A2ML1 FLNB IFIH1 ELOVL4 CPS1 MYOM3 PWWP2B AHNAK MEGF8 DDO NXPE1 PARVG TASP1 ATR CTNND1 DPP7 MYT1 FAM161B ZNF503 PCDHA7 OR2AJ1 ATRN ZNF599 NETO1 OR5D16 L3MBTL4 TSHZ2 VPS36 TBC1D8 TIGD1 MET BBS12 EOGT CIMIP1 C6orf58 EYS SPATA7 EFEMP2 ZSCAN21 ANO1 SPOCD1 PLEC MDN1 AAK1 FUCA1 KTN1 HSD3B2 SPTLC1 RIPK1 KLK13 SDK2 CACNA1H CHST5 DYRK2 ATP2A1 NF2 MTO1 MAPRE1 NLRP12 AGXT RTN2 FMNL2 AGT MAP4K2 AKNA GTF3C4 EIF3B ABR OSBPL9 VEZT LLGL2 PYDC2 HINFP CCT8L2 TAF1L DNAH2 KMT5B TRMU TBR1 M6PR FMN1 WDR75 SLC35G5 MFHAS1 SGSM1 ANKAR ADAM2 PCOLCE OBSCN TLL2 CFC1 RAF1 MAP3K21 BPIFB2 FAM8A1 EGFR SLC25A21 CATSPERB ZFYVE28 PTPRS RB1CC1 SNAP47 KDR SYMPK MYO15A FLYWCH1 RASGEF1C SNX25 USP33 TMEM9B ADAM8 MUC20
Column: cd-24-0943_supplementary_tables_s1-s16_suppst1.xlsx-TableS4-Unnamed_16

Genes (351): SLC36A2 FOXN1 UAP1L1 GSTA1 BBS7 NEDD8 SLC10A5 GTSE1 PIK3C2B FHDC1 CELF2 CFAP91 TRAK1 BLTP1 FAXDC2 ERC2 ZNF92 CCDC7 PARN KIAA0319 MTF1 CREBL2 PPP1R21 LSM14B MNT ULK1 CD44 COL7A1 PID1 CST4 PKD1L1 CD68 RFTN2 PADI2 BABAM2 TBC1D9 GAL3ST3 MAPK4 TENM4 SPIDR WDR49 WDR11 CFAP45 AKAP8L IL4R PTPN13 FOXJ3 ZNF407 HLA-DRB5 OTUD4 IL13 HIPK4 ILF3 ALOX12 PCLO ZNF7 SDCCAG8 WBP2NL MYOF NUP210 GEMIN5 TBATA DZIP1L CPAMD8 SLC30A5 GIMAP1 STK36 CIMIP2C MFNG CCT6B IL16 DST NDST4 NPIPB11 AZIN1 STAT5A TMPO POLR3H COPB2 TAS2R31 PPP1R27 OSBPL11 TNS3 OIT3 ELAPOR2 CUBN PGCKA1 GOLGA6L9 NAV3 TMCC1 SH2D4B CD300LG PFDN2 KLHL28 TMEM14A PSPH CEP192 MUC2 BMAL1 FEZ1 HROB DNAJC7 CYP4F8 PRSS36 DPP4 PDZD9 ITGAM DNM1 POU6F1 IFI6 EHBP1 GALNT7 ATP8B2 COL19A1 MUC3A HERC2 COL6A3 FBXO11 HSPG2 NLRP8 SLC7A6 EXOC3 SULT1C2 KCNK13 SRRM2 AHDC1 ARHGAP29 DOCK8 NDUFS7 REL TTC7A ITGAE CACFD1 NEO1 MFSD11 EPHB6 PTK2 DNAH5 SMC3 EPAS1 MTUS2 GPA33 AKAP8 EBPL ADGRL4 COL24A1 ATXN7L3 GP2 SLC35A4 CNOT4 TFRC EPS15L1 LCE2C PRAM1 PSMC3 PDE11A NETO2 KLRC1 RPRD2 NOX3 FANCC GSDME TNFRSF14 HIVEP1 TMEM63C ABCC2 S1PR5 ATF7IP GNAS CUX1 TPSG1 UNC119 CDK15 COMMD2 ZNF462 GBA3 ESRP1 ASPHD2 KIF3A NBEAL2 SIRPG JADE2 ABI2 TRIOBP SQOR AMD1 EML5 RUNX1T1 CFAP58 ODF1 MAP7D1 KIR2DL4 BCR PCDHA6 AHNAK NDST1 AMER2 FBLN7 MOV10L1 ASAH2 ERG28 NCBP3 RUFY2 FMN2 HCN4 TRRAP B4GALT2 FBN2 OR7D4 MYH9 EBI3 CPNE6 KMT2A RRM1 TNS1 ERBIN PREX1 TRIM45 DAB1 DENND1C CARD11 GPATCH8 CHRNA9 TAF4 EPPIN MARCHF10 DNAH11 CRYBA1 DMAC1 SEC24C SPATA2 HRCT1 CEP290 MAN2C1 GALNTL6 HLA-G AP1G2 IP6K1 ALPG NTN4 PKP4 MYO1G ITGA2 SETX NOMO1 PRSS1 DCAF4 ADCY2 SMC2 LRRC3 PLPPR3 ESYT2 S1PR1 CEP350 ASXL2 DEPDC7 CARMIL1 PPP6R3 GLE1 ZNF197 SLC35H1 MET UTRN ZNF536 MTMR10 TET1 GDF6 DERPC AGXT2 GNE NUP43 GPAT3 ARSI PPID OAS3 CCAR2 BUB3 CYTH2 SDHA MCTP2 ZDHHC18 TET2 SCFD1 HKDC1 PRR22 JAG1 PARD3 LILRB3 KDM1B OLFML2B ANKRD1 ABCB8 ALG1 ZNF384 TRPS1 CAMK2G PCDHA7 GABRA6 THBS3 HMCN1 CINP SSH1 LRP10 ATXN7 KIR2DL3 PER3 WDR27 ARHGAP5 ARL14EP FBXW12 CDCA8 USP17L7 NEU1 CNTLN TTC7B SERTM1 MARCHF6 EIF2D PKHD1 CNGB1 LRRTM4 OR2L2 UBE2D4 ZNF222 RAI1 CXCL16 C2orf76 ANPEP FMNL3 B4GALT5 AP1S3 MLH3 LTC4S RFX1 CHKA ALMS1 MEP1A CALHM5 TP53I3 TSPAN17 AGFG2 ECEL1 FCER1G HNF1B KSR1 NAMPT EMC1 SLC38A6 OSBPL6 ADGRG7 KNDC1
Column: cd-24-0943_supplementary_tables_s1-s16_suppst1.xlsx-Table_S5-Unnamed_16

Genes (14): IDH1 EPAS1 MAML3 TMEM127 HRAS SDHD FGFR1 RET MAX VHL NF1 EGLN1 SDHB CSDE1
Column: cd-24-0943_supplementary_tables_s1-s16_suppst1.xlsx-Table_S8-Unnamed_1

Paper: PMC12046333
